Source: Rummagene, which extracts columns of genes from supplementary tables. Genes are given as human symbols even where the study used another organism, and not in the table's order.

Genes (2361): AADAT AARS2 AASS ABAT ABCA1 ABCA6 ABCA8 ABCA9 ABCB1 ABCB10 ABCB5 ABCB6 ABCB7 ABCB8 ABCC3 ABCC5 ABCD1 ABCD2 ABCD3 ABCG1 ABHD10 ABHD11 ABHD12 ABHD3 ABI3 ACAA1 ACAA2 ACACA ACACB ACAD10 ACAD11 ACAD8 ACAD9 ACADL ACADM ACADS ACADSB ACADVL ACAT1 ACCS ACLY ACO2 ACOD1 ACOT11 ACOT13 ACOT2 ACOT4 ACOT7 ACOT9 ACP2 ACP5 ACP6 ACSF2 ACSF3 ACSL1 ACSL5 ACSL6 ACSM1 ACSM2A ACSM2B ACSM3 ACSM4 ACSM5 ACSS1 ACSS3 ACVRL1 ADA ADAM10 ADAM28 ADAMTS6 ADAMTS9 ADCK1 ADCK2 ADCK5 ADCY10 ADCY3 ADCY7 ADHFE1 ADI1 ADIPOR1 ADPGK ADRA2C ADRB2 AFAP1L1 AFG1L AFG3L2 AGK AGMAT AGPAT4 AGPAT5 AGTR1 AGXT AGXT2 AHCYL1 AIF1 AIFM1 AIFM2 AIFM3 AIM2 AK2 AK3 AK4 AKAP1 AKAP10 AKR1A1 AKR1B1 AKR1B10 AKR1C3 AKR7A2 ALAS1 ALAS2 ALDH18A1 ALDH1B1 ALDH1L1 ALDH1L2 ALDH2 ALDH3A2 ALDH4A1 ALDH5A1 ALDH6A1 ALDH7A1 ALDH9A1 ALDOC ALKBH1 ALKBH7 ALOX15B ALOX5 ALOX5AP ALPL AMACR AMDHD1 AMPD3 AMT ANGEL2 ANGPTL7 ANKRD1 ANKRD22 ANKRD29 ANKRD37 ANLN ANPEP ANTKMT AOAH AP1B1 AP2S1 APBB1IP APEX1 APH1A APOBEC3G APOC1 APOE APOL3 APOL6 APOO APOOL AQP9 ARF5 ARG2 ARHGAP18 ARHGAP25 ARHGAP30 ARHGAP4 ARHGAP9 ARHGDIB ARHGEF3 ARL1 ARL15 ARL2 ARL4C ARL6IP1 ARMC10 ARMCX1 ARMCX2 ARMCX3 ARMCX6 ARPC3 ARRB1 ARRB2 ARRDC3 ARRDC4 ASB2 ASGR1 ASPM ASPNAT ASRGL1 ATAD1 ATAD3A ATAD3B ATG16L2 ATG7 ATP23 ATP2B1 ATP2B2 ATP5F1A ATP5F1B ATP5F1C ATP5F1D ATP5F1E ATP5IF1 ATP5MC1 ATP5MC2 ATP5MC3 ATP5ME ATP5MF ATP5MF-PTCD1 ATP5MG ATP5MJ ATP5MK ATP5PB ATP5PD ATP5PF ATP5PO ATP6AP1 ATP6V0B ATP6V0C ATP6V0D1 ATP6V0D2 ATP6V1A ATP6V1B2 ATP8B4 ATPAF1 ATPAF2 ATPSCKMT AUH AURKA AURKAIP1 B2M B3GNT2 B3GNT5 B4GALT5 BAD BAK1 BAMBI BATF BAX BAZ1A BBC3 BCAP31 BCAT1 BCAT2 BCKDHA BCKDHB BCKDK BCL2 BCL2A1 BCL2L1 BCL2L10 BCL2L11 BCL2L13 BCL2L2 BCO2 BCS1L BDH1 BHMT2 BID BIK BIN1 BIN2 BIRC3 BLM BLNK BLOC1S1 BLOC1S2 BMP2K BNIP3 BNIP3L BOK BOLA1 BOLA3 BPHL BST2 BTG2 BTK BTN3A2 BTN3A3 BUB1 C12orf57 C15orf61 C17orf75 C1GALT1 C1QA C1QB C1QBP C1QC C1orf162 C2 C2orf69 C3AR1 C5AR1 C5orf63 C6orf136 C6orf62 C7 C8orf48 C8orf82 C9orf72 CA12 CA2 CA5A CA5B CABLES1 CADM1 CADM3 CALML4 CAMK2N1 CAPG CARD6 CARD8 CARS2 CARTPT CASP1 CASP10 CASP3 CASP5 CASP8 CASP9 CASZ1 CAT CBR3 CBR4 CCDC127 CCDC14 CCDC18 CCDC51 CCDC69 CCDC90B CCL13 CCL18 CCL19 CCL2 CCL23 CCL4 CCL5 CCL8 CCNA2 CCNB1 CCNB1IP1 CCNB2 CCND2 CCR1 CCR2 CCR7 CCRL2 CD109 CD14 CD163 CD163L1 CD180 CD2 CD200R1 CD22 CD226 CD247 CD28 CD300A CD300C CD300LB CD300LF CD33 CD36 CD37 CD3D CD3E CD3G CD4 CD48 CD52 CD53 CD69 CD72 CD74 CD80 CD82 CD83 CD84 CD86 CD8A CD93 CD96 CDC42BPA CDC50A CDC7 CDCP1 CDK5RAP1 CDKN3 CEBPA CEBPD CELSR1 CENPF CENPK CEP55 CEP89 CETP CFD CFI CHCHD1 CHCHD10 CHCHD2 CHCHD3 CHCHD4 CHCHD5 CHCHD6 CHCHD7 CHD7 CHDH CHI3L1 CHIT1 CHKA CHMP4C CHN1 CHPT1 CHRNA1 CIDEB CISD1 CISD3 CITED4 CKAP2 CKMT1A CKMT1B CKMT2 CLDN1 CLDN7 CLEC10A CLEC11A CLEC12A CLEC1A CLEC2B CLEC2D CLEC4E CLEC5A CLEC7A CLIC2 CLIC5 CLMN CLN6 CLN8 CLPB CLPP CLPX CLYBL CMA1 CMC1 CMC2 CMC4 CMIP CMPK2 CMTM7 CNDP2 CNIH3 COA1 COA3 COA4 COA5 COA6 COA7 COA8 COASY COL13A1 COL15A1 COL1A1 COL4A3 COL6A3 COLEC12 COMMD9 COMT COMTD1 COQ10A COQ10B COQ2 COQ3 COQ4 COQ5 COQ6 COQ7 COQ8A COQ8B COQ9 CORO1A COTL1 COX10 COX11 COX14 COX15 COX16 COX17 COX18 COX19 COX20 COX4I1 COX4I2 COX5A COX5B COX6A1 COX6A2 COX6B1 COX6B2 COX6C COX7A1 COX7A2 COX7A2L COX7B COX7B2 COX7C COX8A COX8C COXFA4 COXFA4L3 CPA3 CPM CPOX CPS1 CPT1A CPT1B CPT1C CPT2 CPVL CR1 CRABP2 CRAT CREG1 CRIPT CRLF3 CRLS1 CROT CRTAC1 CRY1 CRYL1 CRYZ CS CSDC2 CSF1 CSF1R CSF2RA CSF2RB CSF3R CSK CSKMT CSRP2 CST6 CST7 CSTB CTNNAL1 CTSA CTSB CTSC CTSD CTSG CTSH CTSK CTSS CTSW CTSZ CXADR CXCL10 CXCL11 CXCL16 CXCL2 CXCL9 CXCR4 CXorf38 CYB5B CYB5R3 CYBA CYBB CYC1 CYCS CYGB CYP11A1 CYP11B1 CYP11B2 CYP1B1 CYP24A1 CYP27A1 CYP27B1 CYP2S1 CYP4F11 D2HGDH DAB2 DAGLB DAP3 DAPK1 DAPK3 DAPP1 DARS2 DBI DBT DCAKD DCK DCN DCXR DDIT4 DDX28 DECR1 DELE1 DENND2D DES DGLUCY DGUOK DHODH DHRS1 DHRS2 DHRS3 DHRS4 DHRS7B DHRS9 DHTKD1 DHX30 DIABLO DLAT DLD DLG5 DLST DMAC1 DMAC2 DMAC2L DMGDH DMPK DMXL2 DNA2 DNAJA3 DNAJB5 DNAJC11 DNAJC15 DNAJC19 DNAJC28 DNAJC30 DNAJC4 DNAJC5B DNASE2B DNER DNLZ DNM1L DNMT1 DOCK2 DOCK4 DOCK8 DOK2 DOK3 DPEP2 DPP4 DPY19L2 DPYD DSC2 DSE DTL DTX3L DTYMK DUS2 DUSP10 DUSP6 DUT DYNC1I2 DYNLT3 DYSF EAF1 EARS2 ECH1 ECHDC1 ECHDC2 ECHDC3 ECHS1 ECI1 ECI2 ECM1 ECSIT EDEM2 EDNRB EFHD1 EFHD2 EFTUD2 EGR2 EHHADH EIF4A2 ELAC2 ELF1 ELF4 ELMO1 ELOVL7 EMB EMILIN2 EMP1 EMP3 ENC1 ENDOG ENPP4 ENTPD1 EOMES EPB41L3 EPHB2 EPHX1 EPHX2 EPM2AIP1 EPSTI1 ERAL1 ETFA ETFB ETFBKMT ETFDH ETFRF1 ETHE1 ETV5 EVI2A EVI2B EXD2 EXOG EZH2 F10 F13A1 FABP1 FAHD1 FAHD2A FAM107B FAM124B FAM162A FAM185A FAM20A FARS2 FASN FASTK FASTKD1 FASTKD2 FASTKD3 FASTKD4 FASTKD5 FBP1 FBXL4 FCER1G FCGR2A FCGR2B FCGRT FCHO2 FDPS FDX1 FDX2 FDXR FECH FES FGD2 FGD3 FGD6 FGF2 FGF7 FGFRL1 FGR FH FHIT FHOD1 FIS1 FKBP10 FKBP11 FKBP8 FLAD1 FLI1 FLT1 FMC1 FMNL1 FMNL2 FOLR2 FOXRED1 FPGS FPR1 FRAS1 FRRS1 FSCN1 FTH1 FTMT FUCA1 FUNDC1 FUNDC2 FXN FXYD5 FYN FZD3 G6PD GAA GABBR1 GABRR1 GAD1 GADD45GIP1 GALM GALNS GALNT1 GALNT12 GALNT6 GARS1 GAS2L3 GAS7 GATB GATC GATD3 GATM GBGT1 GBP4 GBP5 GCAT GCDH GCH1 GCHFR GCLC GCNT1 GCSH GDAP1 GFER GFM1 GFM2 GFPT2 GFRA2 GGA2 GHITM GIMAP2 GIMAP4 GIMAP6 GIMAP7 GIMAP8 GK5 GLA GLB1L GLDC GLOD4 GLRX GLRX2 GLRX5 GLS GLS2 GLUD1 GLUD2 GLUL GLYAT GLYCTK GM2A GMFG GMIP GMPR GNA15 GNG2 GNGT2 GNLY GNPDA1 GNPTAB GNPTG GNRH1 GNS GOLGA2 GOLPH3 GOT2 GPAM GPAT2 GPD1L GPD2 GPNMB GPR132 GPR137B GPR171 GPR174 GPR34 GPR65 GPR84 GPRIN3 GPSM3 GPT2 GPX1 GPX4 GRB2 GREM1 GRHPR GRINA GRN GRPEL1 GRPEL2 GRSF1 GSG1L GSR GSTK1 GSTO1 GSTZ1 GTF3A GTPBP10 GTPBP3 GTPBP6 GUF1 GUK1 GUSB GZMA GZMH GZMK HADH HADHA HADHB HAGH HAMP HAO2 HARS2 HAS2 HAVCR2 HCCS HCK HCLS1 HCST HDDC2 HDHD3 HDHD5 HEATR3 HEBP1 HEMK1 HERC6 HEXB HEXIM1 HHEX HIBADH HIBCH HIF1A HIGD1A HIGD2A HINT1 HINT2 HINT3 HK2 HK3 HLA-DMA HLA-DMB HLA-DOA HLA-DPA1 HLA-DPB1 HLA-DQB1 HLA-DQB2 HLA-F HMGCL HMGCS1 HMGCS2 HMMR HMOX1 HOGA1 HOMER1 HPD HPDL HPSE HS2ST1 HS3ST2 HSCB HSD17B10 HSD17B14 HSD17B4 HSD17B8 HSD3B7 HSDL1 HSDL2 HSPA6 HSPA9 HSPBAP1 HSPD1 HSPE1 HTATIP2 HTD2 HTRA2 HTRA4 HVCN1 IARS2 IBA57 IBSP ICAM1 ICAM2 ICOS ID2 IDE IDH2 IDH3A IDH3B IDH3G IDI1 IER3 IFI16 IFI27 IFI35 IFI44 IFI44L IFIH1 IFIT1 IFIT2 IFIT3 IFITM1 IFNAR2 IFNGR1 IFNGR2 IGF1 IGF2R IGFBP4 IGFBPL1 IGSF21 IGSF6 IKZF1 IKZF3 IL10 IL10RA IL10RB IL12RB2 IL13RA2 IL17RA IL18 IL18R1 IL18RAP IL1B IL1RAP IL2RA IL2RB IL2RG IL32 IL6 IL6R IL7 IL7R IMMP1L IMMP2L IMMT INPP5D IQGAP2 IRF1 IRF5 IRF8 IRS1 IRS2 ISCA1 ISCA2 ISCU ISG20 ISOC2 ITGA2 ITGA4 ITGA5 ITGA6 ITGAD ITGAL ITGAM ITGAX ITGB2 ITGB7 ITK ITLN1 ITM2C ITPR1 ITPR2 ITPR3 IVD JARID2 JUNB KARS1 KBTBD3 KBTBD8 KCNA3 KCNAB2 KCNJ5 KCNJ8 KCNK17 KCNN4 KCTD12 KCTD5 KEL KGD4 KHDRBS3 KIAA0319 KIF11 KIF14 KIF15 KIF20A KLF15 KLHL6 KLRF1 KLRG1 KMO KNTC1 KPNA2 KYAT3 KYNU L1CAM L2HGDH L3MBTL3 LACTB LACTB2 LAIR1 LAMA4 LAP3 LAPTM5 LARS2 LAT2 LCP1 LCP2 LDHAL6B LDHB LDHD LDLRAD3 LETM1 LETM2 LETMD1 LGALS3 LGALS3BP LGALS9 LGMN LGR4 LHFPL2 LIAS LIG3 LILRA2 LILRA3 LILRA6 LILRB1 LILRB2 LILRB4 LILRB5 LIPT1 LIPT2 LMNB1 LONP1 LPL LPXN LRPPRC LRRC15 LRRC25 LRRC39 LRRC8D LSP1 LST1 LUM LY6E LY86 LY9 LYN LYPLA1 LYPLAL1 LYRM1 LYRM2 LYRM4 LYRM7 LYRM9 LYZ M6PR MACF1 MACROD1 MAF MAFB MAGED2 MAIP1 MALSU1 MAN1A1 MAN1C1 MAN2B1 MAOA MAOB MAP3K8 MAP4K1 MAPK13 MAPKAPK3 MARCHF5 MARCKS MARCO MARS2 MATK MAVS MBNL3 MCAT MCCC1 MCCC2 MCCD1 MCEE MCL1 MCM5 MCOLN1 MCOLN2 MCRIP2 MCTP1 MCU MCUB MCUR1 MDH2 ME2 ME3 MECR MELK MERTK METAP1D METRNL METTL15 METTL17 METTL4 METTL5 METTL8 MFF MFHAS1 MFN1 MFN2 MFNG MFSD1 MGARP MGAT1 MGAT4A MGAT4B MGLL MGME1 MGST1 MGST3 MICA MICAL1 MICOS10 MICOS13 MICU1 MICU2 MICU3 MIEF1 MIEF2 MIGA1 MIGA2 MIMS1 MIMS2 MIPEP MISO1 MIX23 MKI67 MKNK1 MLKL MLPH MLYCD MMAA MMAB MMADHC MMD MMP1 MMP11 MMP12 MMP19 MMP7 MMP8 MMP9 MMUT MNDA MOCS1 MORF4L2 MOXD1 MPC1 MPC1L MPC2 MPDU1 MPP1 MPST MPV17 MPV17L MPV17L2 MRC1 MRM1 MRM2 MRM3 MRO MRPL1 MRPL10 MRPL11 MRPL12 MRPL13 MRPL14 MRPL15 MRPL16 MRPL17 MRPL18 MRPL19 MRPL2 MRPL20 MRPL21 MRPL22 MRPL23 MRPL24 MRPL27 MRPL28 MRPL3 MRPL30 MRPL32 MRPL33 MRPL34 MRPL35 MRPL36 MRPL37 MRPL38 MRPL39 MRPL4 MRPL40 MRPL41 MRPL42 MRPL43 MRPL44 MRPL45 MRPL46 MRPL47 MRPL48 MRPL49 MRPL50 MRPL51 MRPL52 MRPL53 MRPL54 MRPL55 MRPL57 MRPL58 MRPL9 MRPS10 MRPS11 MRPS12 MRPS14 MRPS15 MRPS16 MRPS17 MRPS18A MRPS18B MRPS18C MRPS2 MRPS21 MRPS22 MRPS23 MRPS24 MRPS25 MRPS26 MRPS27 MRPS28 MRPS30 MRPS31 MRPS33 MRPS34 MRPS35 MRPS5 MRPS6 MRPS7 MRPS9 MRRF MRS2 MS4A2 MS4A4A MS4A6A MSR1 MSRA MSRB2 MSRB3 MT-ATP6 MT-ATP8 MT-CO1 MT-CO2 MT-CO3 MT-CYB MT-ND1 MT-ND2 MT-ND3 MT-ND4 MT-ND4L MT-ND5 MT-ND6 MTARC1 MTARC2 MTCH1 MTCH2 MTERF1 MTERF2 MTERF3 MTERF4 MTFMT MTFP1 MTFR1 MTFR1L MTFR2 MTG1 MTG2 MTHFD1L MTHFD2 MTHFD2L MTHFS MTIF2 MTIF3 MTMR14 MTO1 MTPAP MTRES1 MTRF1 MTRF1L MTRFR MTSS1 MTTP MTX1 MTX2 MTX3 MUL1 MUTYH MX1 MX2 MXRA5 MYC MYD88 MYG1 MYO19 MYO1F MYO1G MYO5A MYO9A MYOC MYOT MYOZ1 NADK2 NAGA NAGK NAGS NAIP NAP1L5 NARS2 NAV2 NAXD NAXE NBEA NBR1 NCAPG NCF2 NCF4 NCKAP1L NDC80 NDN NDRG1 NDRG2 NDUFA1 NDUFA10 NDUFA11 NDUFA12 NDUFA13 NDUFA2 NDUFA3 NDUFA5 NDUFA6 NDUFA7 NDUFA8 NDUFA9 NDUFAB1 NDUFAF1 NDUFAF2 NDUFAF3 NDUFAF4 NDUFAF5 NDUFAF6 NDUFAF7 NDUFAF8 NDUFB1 NDUFB10 NDUFB11 NDUFB2 NDUFB3 NDUFB4 NDUFB5 NDUFB6 NDUFB7 NDUFB8 NDUFB9 NDUFC1 NDUFC2 NDUFS1 NDUFS2 NDUFS3 NDUFS4 NDUFS5 NDUFS6 NDUFS7 NDUFS8 NDUFV1 NDUFV2 NDUFV3 NECAP2 NEDD4L NEK6 NETO2 NEU1 NEU4 NFE2L3 NFKBIA NFKBIE NFS1 NFU1 NGRN NIF3L1 NINJ2 NIPSNAP1 NIPSNAP2 NIPSNAP3A NIPSNAP3B NIT1 NIT2 NKG7 NLN NLRC4 NLRC5 NLRP12 NLRP3 NLRX1 NME3 NME4 NME6 NME7 NMNAT3 NNT NOA1 NOCT NOD2 NPC1 NPL NPTX2 NPY5R NR1H3 NRDC NRIP3 NRP1 NRP2 NSUN2 NSUN3 NSUN4 NT5DC2 NT5DC3 NT5M NTAN1 NTHL1 NUBPL NUDT13 NUDT14 NUDT19 NUDT2 NUDT5 NUDT6 NUDT8 NUDT9 NUF2 NUP210 NUPR1 NUSAP1 OAF OAS1 OAS2 OAS3 OAT OAZ1 OCA2 OCIAD1 OCIAD2 ODC1 OGDH OGDHL OGFRL1 OGG1 OLFML2B OLR1 OMA1 OPA1 OPA3 OPN3 OSBPL11 OSBPL1A OSBPL3 OSBPL8 OSCAR OSGEPL1 OTC OXA1L OXCT1 OXCT2 OXLD1 OXNAD1 OXR1 OXSM P2RX4 P2RX7 P2RY10 P2RY13 P2RY8 P4HA1 PABPC5 PAG1 PAICS PALMD PAM16 PANK2 PAPLN PAPSS2 PARK7 PARL PARP12 PARP14 PARP15 PARP4 PARP9 PARS2 PARVB PARVG PC PCBD2 PCCA PCCB PCK2 PCSK6 PDCD1LG2 PDE12 PDE2A PDE4B PDE7A PDF PDHA1 PDHA2 PDHB PDHX PDIA4 PDK1 PDK2 PDK3 PDK4 PDP1 PDP2 PDPN PDPR PDSS1 PDSS2 PDXK PDZD2 PECAM1 PELI1 PEPD PER2 PERP PET100 PET117 PEX11B PFDN4 PFKFB4 PGAM5 PGBD5 PGD PGK1 PGM1 PGS1 PHB1 PHB2 PHGDH PHLDA1 PHYH PHYHIPL PICK1 PIF1 PIGBOS1 PIK3AP1 PIK3CB PIK3CD PIK3CG PIK3R5 PILRA PINK1 PISD PITPNB PITPNC1 PITRM1 PJA2 PKD2L1 PKIB PLA2G2D PLA2G7 PLAC8 PLAT PLAU PLAUR PLCB2 PLCG2 PLD3 PLD5 PLD6 PLEK PLEK2 PLEKHA3 PLEKHB2 PLGRKT PLOD1 PLPBP PLSCR1 PLSCR3 PLTP PLXDC1 PLXNC1 PLXND1 PMAIP1 PMPCA PMPCB PNKD PNOC PNPLA8 PNPO PNPT1 POLB POLDIP2 POLG POLG2 POLQ POLRMT POR POSTN PPA2 PPARG PPIF PPM1K PPM1M PPOX PPP1CA PPP1CB PPP2CB PPT1 PPTC7 PRC1 PRCP PRDM1 PRDX2 PRDX3 PRDX4 PRDX5 PRDX6 PRELID1 PRELID2 PRELID3A PRELID3B PREPL PREX1 PRF1 PRIMPOL PRKAB2 PRKACA PRKCD PRKCH PRKCQ PRKN PRKRA PRKX PRODH PRODH2 PRORP PRR11 PRRT2 PRSS35 PRTFDC1 PRXL2A PSAP PSAT1 PSD3 PSD4 PSMB10 PSMB8 PSMB9 PTCD1 PTCD2 PTCD3 PTGDS PTGER2 PTGER4 PTGES2 PTGFR PTGR3 PTGS1 PTK2B PTPMT1 PTPN22 PTPN6 PTPN7 PTPRC PTPRCAP PTPRD PTPRE PTPRJ PTRH1 PTRH2 PTTG1 PUS1 PUSL1 PXMP2 PXMP4 PYCARD PYCR1 PYCR2 PYGL PYHIN1 PYURF QDPR QPCT QRSL1 QTRT1 RAB20 RAB24 RAB3IL1 RAB42 RAB5C RAB5IF RAC2 RAD51AP1 RALA RALGDS RAMP1 RAP2B RAPGEF1 RARRES1 RARS2 RASD2 RASGEF1B RASGRP1 RASGRP3 RASL11A RASSF2 RASSF4 RASSF5 RB1 RBFA RBM24 RBP1 RCC1L RCSD1 RDH10 RDH13 RDH14 RECQL4 REEP3 REEP4 REL RELB RENBP REXO2 RFK RGL1 RGS1 RGS10 RGS16 RGS17 RGS18 RGS19 RHBDF2 RHOB RHOBTB3 RHOG RHOT1 RHOT2 RHOU RIDA RIMS3 RIPK3 RMDN1 RMDN3 RMND1 RNASE1 RNASE2 RNASE6 RNASEH1 RNASET2 RNF125 RNF130 RNF135 RNF141 RNF149 RNF213 RNPEP ROMO1 ROR2 RPIA RPL22 RPL39L RPN1 RPS6KA1 RPUSD3 RPUSD4 RRAGD RRM2 RSAD1 RSAD2 RTL10 RTN1 RTN4IP1 RTP4 S100A11 SALL2 SAMD3 SAMD9L SAMHD1 SAMM50 SAMSN1 SARDH SARS2 SAT1 SBNO2 SCAMP2 SCARB1 SCD SCIN SCO1 SCO2 SCP2 SCRG1 SCRN1 SCUBE1 SDC1 SDC3 SDCBP SDHA SDHAF1 SDHAF2 SDHAF3 SDHAF4 SDHB SDHC SDHD SDR39U1 SDS SDSL SEC14L1 SECTM1 SELENOO SELL SELPLG SEMA3A SEMA3B SEMA4A SEMA4D SEPTIN4 SERAC1 SERHL2 SERPINA1 SERPINE2 SERPINF1 SETD9 SFMBT2 SFRP1 SFRP2 SFXN1 SFXN2 SFXN3 SFXN4 SFXN5 SGPL1 SH2B3 SH2D1A SH3BGRL3 SH3BP2 SH3KBP1 SHC3 SHCBP1 SHMT2 SIDT1 SIDT2 SIGLEC1 SIGLEC7 SIGLEC9 SIPA1L2 SIRPA SIRPB1 SIRT3 SIRT4 SIRT5 SKAP1 SKAP2 SLA SLAMF6 SLAMF7 SLAMF8 SLAMF9 SLC10A4 SLC11A1 SLC11A2 SLC12A7 SLC12A8 SLC15A3 SLC16A10 SLC16A6 SLC16A9 SLC1A3 SLC20A1 SLC25A1 SLC25A10 SLC25A11 SLC25A12 SLC25A13 SLC25A14 SLC25A15 SLC25A16 SLC25A18 SLC25A19 SLC25A20 SLC25A21 SLC25A22 SLC25A23 SLC25A24 SLC25A25 SLC25A26 SLC25A27 SLC25A28 SLC25A29 SLC25A3 SLC25A30 SLC25A31 SLC25A32 SLC25A33 SLC25A34 SLC25A35 SLC25A36 SLC25A37 SLC25A38 SLC25A39 SLC25A4 SLC25A40 SLC25A41 SLC25A42 SLC25A43 SLC25A44 SLC25A45 SLC25A46 SLC25A47 SLC25A48 SLC25A5 SLC25A51 SLC25A52 SLC25A53 SLC25A6 SLC27A1 SLC28A3 SLC29A3 SLC2A1 SLC2A5 SLC2A8 SLC2A9 SLC30A9 SLC31A1 SLC31A2 SLC35F2 SLC36A1 SLC39A11 SLC39A8 SLC3A2 SLC4A8 SLC61A1 SLC67A1 SLC6A6 SLC7A7 SLC7A8 SLC8B1 SLC9A9 SLCO2B1 SLCO4A1 SLFN11 SLFN5 SLIRP SMDT1 SMIM20 SMIM8 SMPDL3A SNAP25 SNAP29 SNCA SND1 SNTB1 SNX10 SNX7 SOCS3 SOD1 SOD2 SPATA19 SPATA20 SPG7 SPHK1 SPHK2 SPHKAP SPI1 SPINT2 SPIRE1 SPN SPOCD1 SPOCK2 SPON1 SPP1 SPR SPRYD4 SPTLC2 SQOR SQSTM1 SRGAP2 SRGN SSBP1 SSH2 ST14 ST3GAL6 ST6GALNAC2 ST8SIA4 STAB1 STAR STARD3NL STARD7 STARD8 STAT1 STAT4 STAT5A STC2 STEAP4 STK10 STK17B STK39 STOM STOML2 STRN3 STX11 STX17 STXBP2 STYXL1 SUB1 SUCLA2 SUCLG1 SUCLG2 SUGCT SULF2 SUOX SUPV3L1 SURF1 SUSD1 SV2B SYK SYNJ2BP SYT11 SYTL3 TACC3 TACO1 TAGAP TAGLN2 TAMM41 TAP2 TAPBP TAPBPL TARP TARS2 TBC1D10C TBC1D14 TBC1D2 TBC1D8 TBC1D9 TBXAS1 TCAIM TCEAL1 TCEAL7 TCIRG1 TCN2 TDRD9 TDRKH TEFM TEP1 TFAM TFB1M TFB2M TFCP2L1 TFEC TFRC TGFB3 TGFBI THBD THBS1 THEM4 THEM5 THG1L THNSL1 THY1 TIAM1 TIGD7 TIMCC TIMD4 TIMM10 TIMM10B TIMM13 TIMM17A TIMM17B TIMM21 TIMM22 TIMM23 TIMM29 TIMM44 TIMM50 TIMM8A TIMM8B TIMM9 TIMMDC1 TIMP1 TIMP4 TIPARP TIPE1 TK2 TLE1 TLR1 TLR2 TLR5 TLR6 TLR7 TLR8 TMC6 TMEM106C TMEM11 TMEM119 TMEM123 TMEM126A TMEM126B TMEM140 TMEM143 TMEM14A TMEM14C TMEM154 TMEM156 TMEM163 TMEM176A TMEM177 TMEM186 TMEM205 TMEM26 TMEM37 TMEM51 TMEM65 TMEM70 TMEM71 TMEM86A TMEM98 TMLHE TMSB10 TNC TNFAIP2 TNFAIP3 TNFRSF10A TNFRSF11A TNFRSF14 TNFRSF17 TNFRSF1B TNFRSF21 TNFRSF9 TNFSF10 TNFSF13B TNFSF8 TOMM20 TOMM20L TOMM22 TOMM34 TOMM40 TOMM40L TOMM5 TOMM6 TOMM7 TOMM70 TOP1MT TOP2A TOP3A TOR3A TP53BP2 TP53I3 TPI1 TPP1 TPST2 TPX2 TRAF3 TRAF3IP3 TRAK2 TRAP1 TRAT1 TREM1 TREM2 TRERF1 TRIAP1 TRIB1 TRIM14 TRIT1 TRMT1 TRMT10C TRMT2B TRMT5 TRMT61B TRMU TRNT1 TRPM2 TRPV2 TRPV4 TRUB2 TSFM TSPAN13 TSPAN14 TSPAN15 TSPAN33 TSPAN4 TSPO TST TSTD1 TTC14 TTC19 TTK TTYH3 TUFM TWNK TXK TXN2 TXNIP TXNRD1 TXNRD2 TYMS TYROBP UAP1L1 UCP1 UCP2 UCP3 UGCG UNC93B1 UNG UQCC1 UQCC2 UQCC3 UQCC4 UQCR10 UQCR11 UQCRB UQCRC1 UQCRC2 UQCRFS1 UQCRH UQCRQ USP30 USP53 VAMP8 VARS2 VAV1 VAV3 VDAC1 VDAC2 VDAC3 VEGFA VEGFC VENTX VMO1 VNN1 VNN2 VPS13A VPS13D VSIG4 VWA8 WARS2 WAS WASF3 WDR19 WIPF1 WWP1 XAF1 XPNPEP3 YARS2 YBEY YME1L1 YRDC ZC3H7A ZFAND1 ZFP14 ZFP36 ZFYVE16 ZFYVE21 ZFYVE26 ZMPSTE24 ZNF217 ZNF248 ZNF267 ZNF34 ZNF366 ZNF471 ZRANB2 ZSCAN18 ZWINT
Column: Table5.xlsx-Data-elements

Genes (28): ACADVL ACSL1 ADCK2 AGPAT4 BCL2A1 BNIP3 COX7C COXFA4 CPS1 CYP27A1 EPHX2 FTH1 GATM GPX1 HIGD2A IDH2 IMMP2L MGST3 MRPL33 NLN OCIAD2 PCK2 PMAIP1 PPIF SCO2 SLC25A43 TOMM40 UCP2
Column: Table6.xlsx-Data-elements

Genes (6): BCL2A1 GATM MGST3 MRPL33 PMAIP1 PPIF
Column: Table8.xlsx-Data-Exposure

Genes (15): ATG5 ATG7 BNIP3 BNIP3L CALCOCO2 DNM1L FUNDC1 MAP1LC3B MFN1 MFN2 OPA1 OPTN PINK1 PRKN SQSTM1
Column: Table9.xlsx-Fig4C_mitophagy-gene

Genes (500): ACADM ACTR6 ACVRL1 ADAM15 ADCY4 ADH5 ADI1 ADK AGA AKAP8 AKNA ALG14 ANAPC10 ANKRD13D ANKRD37 AP2A1 AP2A2 AP3D1 AP3S1 APTX ARAF ARFGAP1 ARHGAP17 ARHGAP27 ARHGDIA ARHGEF1 ARHGEF15 ARID1A ARMC1 ARMC10 ARRDC2 ARV1 ASPHD2 ATG16L2 ATP13A1 BCCIP BRF1 BTF3 BTG3 C1GALT1C1 C1orf54 C6orf120 C9orf85 CALM1 CAPN1 CARM1 CBX4 CCDC22 CCDC71 CCDC97 CCND3 CCNDBP1 CD47 CD93 CDH5 CDK10 CDK7 CETN2 CGRRF1 CIITA CKS1B CLSTN3 CMIP CNIH4 COMMD1 COMMD10 COMMD6 COPS4 COPS5 COX5B COX6A1 COX6B1 COX6C COX7A1 COX7A2 COX7A2L COX7B COX7C COX8A COXFA4 CPSF1 CRADD CS CSNK1D CSNK1G2 CST3 CST6 CTBP1 CUTA DAD1 DDIT3 DDX1 DDX51 DEGS1 DGKZ DHX16 DIABLO DIAPH1 DLD DNAJC12 DNAL1 DOCK6 DOCK7 DPM1 DTWD1 DUSP12 DUT DYNLRB1 DYNLT1 EHD4 EHMT1 EIF1B EIF2B2 EIF2B3 EIF4A2 EIF4G1 ELF4 ELK3 ELP4 EMG1 ENPP4 EPHB4 EPN1 ERH ERN1 ESD EXTL2 FAM107A FAM120A FAM50A FBXO4 FBXO8 FBXW11 FGD5 FHOD1 FKBP3 FLOT2 FMNL3 FSCN1 GABARAPL2 GAK GATAD2A GGA3 GIMAP6 GIMAP8 GIT1 GLIPR1 GLO1 GNA12 GNAI2 GNAS GPR146 GRAMD1A GSPT2 GTF2A2 GTF2H5 GTF3C1 GTPBP8 HDAC8 HDDC2 HEBP2 HEXIM1 HGS HIC1 HIGD1A HINT1 HINT2 HIPK2 HMGN2 HPS1 HYAL1 HYAL2 HYLS1 ID2 IFT20 IL4R ING4 ITFG1 ITGA5 ITGB4 ITPKB ITPKC ITPR3 JAG2 KCNN3 KCTD12 KHSRP KSR1 LAPTM4A LASP1 LCMT1 LDB2 LDLRAD3 LGALS1 LMNA LMNB2 LRRC45 LSM1 LSM3 LSM5 LSM8 MAP2K2 MAP3K3 MAPK11 MCTS1 MDH1 MED10 MEN1 MGAT4B MINK1 MKKS MKNK2 MLXIP MMRN2 MNAT1 MORN2 MOV10 MRPL1 MRPL13 MRPL18 MRPL20 MRPL21 MRPL22 MRPL24 MRPL27 MRPL30 MRPL33 MRPL43 MRPL47 MRPL51 MRPL54 MRPS16 MRPS18C MRPS21 MRPS23 MRPS33 MYL6 MYO5C MYRIP NCOR2 NDUFA1 NDUFA12 NDUFA2 NDUFA6 NDUFA8 NDUFAB1 NDUFAF1 NDUFB1 NDUFB3 NDUFB6 NDUFB8 NDUFB9 NDUFC1 NDUFS3 NDUFS4 NDUFS6 NENF NFATC1 NFKB2 NFKBIA NFU1 NID1 NIF3L1 NIPSNAP3A NIPSNAP3B NISCH NLRC5 NME7 NOL6 NOL7 NOS3 NOTCH1 NSMCE1 NUP54 OAT OCIAD2 ODF2 OGFR PA2G4 PACS2 PARK7 PARP10 PARP2 PCSK7 PDE2A PDGFB PEX7 PFDN4 PFDN5 PGRMC2 PHYH PIAS4 PIGC PIGH PIGS PKN1 PKN3 PLD2 PLEKHM1 PLVAP PLXDC1 PMPCB PNO1 POLR2G POLR2K POMP POP4 POP5 POP7 POT1 PPIC PPIE PPM1F PPP1R16B PPP1R9B PRKAG1 PRKD2 PRMT2IP PSMA1 PSMA2 PSMA3 PSMA7 PSMB1 PSMB4 PSMB6 PSMC1 PSMC6 PSMD10 PSMD6 PSMD9 PTGES3 PTK2B PTPRCAP PTS PXN QDPR RAB3IL1 RABEP2 RABGGTB RANGAP1 RAP1A RASIP1 RBBP9 RBX1 REEP5 RMP24 RNF14 RNF40 RNF7 ROBO4 RPL10A RPL15 RPL22 RPL27 RPL30 RPL31 RPL34 RPL37A RPL38 RPL39L RPL7 RPL9 RPLP2 RPP30 RPS14 RPS15A RPS16 RPS17 RPS21 RPS25 RPS27A RPS27L RPS28 RPS29 RPS5 RRBP1 RUNX3 S100A4 S100A6 SAAL1 SAR1A SAR1B SBNO2 SCOC SCRG1 SDF2 SDHC SDHD SEC11A SEC61B SEC61G SEMA3G SEMA6A SERINC1 SF3A1 SH2B2 SH3TC1 SHC1 SLC25A14 SLC25A17 SLC25A39 SLC35A4 SLCO2A1 SNRK SNRPB2 SNRPC SNRPD3 SNRPE SNRPF SNRPG SNX3 SNX7 SOD1 SPCS2 SRI SSBP1 SSRP1 ST3GAL2 STAB1 STAMBP STARD8 STK24 STK25 STRN4 STX8 SUB1 SUMO1 SYF2 TAOK2 TATDN1 TAX1BP1 TBCA TBCD TBPL1 TCEAL8 TCF3 TCOF1 TFB1M TGFBR2 TIE1 TIMM17A TIPRL TLE2 TM2D3 TMCO1 TMED4 TMEM126A TMEM126B TMEM14A TMEM14B TMEM14C TMEM18 TMEM44 TMEM60 TMSB4Y TNFAIP1 TNK2 TPRKB TRIM26 TRIM8 TSC22D4 TSLIG1 TSPAN17 TSPAN18 TSPAN33 TTC1 TTC31 TXNDC9 TYK2 UBE2N UBE2V2 UBL5 UBN1 UBQLN4 UFC1 UNC50 UPF1 UQCRB UQCRQ UROD USP21 USP36 VAMP3 VDAC2 VDAC3 VWF WDR81 XPA YIPF4 YPEL5 ZBTB46 ZCRB1 ZDHHC4 ZDHHC9 ZMIZ1 ZNF467 ZNF626 ZNF746 ZNHIT3 ZNRF1
Column: Table9.xlsx-Fig4D_coexpression-gene

Genes (50): AGA ANAPC10 COMMD1 COX6C COX7A2 COX7B COX7C COXFA4 EIF1B FKBP3 GTF2A2 HEBP2 HINT1 LSM1 LSM5 MORN2 MRPL20 MRPL30 MRPL33 NDUFAB1 NDUFB6 NDUFB8 NDUFC1 NDUFS4 NFU1 NIPSNAP3A PEX7 PFDN4 POP5 PSMA2 PTS RBX1 RNF14 RPL10A RPL22 RPL9 RPS14 RPS27A RPS27L RPS5 SAR1A SEC61G STX8 TATDN1 TIMM17A TMEM126A TMEM126B UBL5 UNC50 UQCRQ
Column: Table9.xlsx-Fig4F_bootstrap-gene

Genes (271): AHR AR ARID2 ARID3A ARNT ASCL1 ATF1 ATF2 ATF3 ATF4 ATF6 ATF7 BACH1 BACH2 BATF BCL11A BCL6 BHLHE22 BHLHE40 BMAL1 CDX2 CEBPA CEBPB CEBPD CEBPG CLOCK CREB1 CREB3 CREB3L1 CREM CTCF CTCFL CUX1 DUX4 E2F1 E2F2 E2F3 E2F4 E2F5 E2F6 E2F7 EBF1 EGR1 EHF ELF1 ELF3 ELF5 ELK1 ELK4 EOMES EPAS1 ERG ESR1 ESR2 ESRRA ETS1 ETS2 ETV1 ETV4 FLI1 FOS FOSL1 FOSL2 FOXA1 FOXA2 FOXJ2 FOXK2 FOXL2 FOXM1 FOXO1 FOXO3 FOXO4 FOXP1 FOXP2 GABPA GATA1 GATA2 GATA3 GATA4 GATA6 GFI1B GLI2 GRHL2 HBP1 HHEX HIF1A HINFP HMBOX1 HNF1A HNF1B HNF4A HNF4G HOXA9 HOXB13 HSF1 IKZF1 IRF1 IRF2 IRF3 IRF4 IRF9 JUN JUNB JUND KDM5B KLF1 KLF13 KLF3 KLF4 KLF5 KLF6 KLF9 KMT2A LEF1 LHX2 LYL1 MAF MAFB MAFF MAFG MAFK MAX MAZ MBD1 MBD2 MEF2A MEF2B MEF2C MEIS1 MEIS2 MITF MNT MXI1 MYB MYBL2 MYC MYCN MYOD1 NANOG NCOA1 NCOA2 NCOA3 NEUROD1 NFATC1 NFATC2 NFE2 NFE2L1 NFE2L2 NFIC NFKB1 NFKB2 NFYA NFYB NR1H2 NR1H3 NR2C2 NR2F1 NR2F2 NR2F6 NR3C1 NR4A1 NR5A1 NR5A2 NRF1 ONECUT1 OTX2 PAX5 PAX6 PAX8 PBX2 PBX3 PDX1 PGR PKNOX1 POU2F1 POU2F2 POU4F2 POU5F1 PPARA PPARG PRDM1 PRDM14 PROX1 RARA RBPJ REL RELA RELB REST RFX1 RFX2 RFX5 RUNX1 RUNX2 RUNX3 RXRA SIX2 SIX5 SMAD1 SMAD3 SMAD4 SMAD5 SNAI2 SNAPC4 SOX10 SOX11 SOX13 SOX2 SOX6 SOX9 SP1 SP2 SP3 SP4 SPI1 SPIB SREBF1 SREBF2 SRF STAT1 STAT2 STAT3 STAT4 STAT5A STAT5B STAT6 TAL1 TBP TBX21 TCF12 TCF3 TCF4 TCF7 TCF7L2 TEAD1 TEAD2 TEAD4 TFAP2A TFAP2C TFAP4 TFDP1 TGIF2 THAP1 THAP11 TP53 TP63 TP73 TWIST1 USF1 USF2 VDR WT1 XBP1 YY1 ZBED1 ZBTB11 ZBTB33 ZBTB7A ZEB1 ZEB2 ZFX ZKSCAN1 ZNF143 ZNF217 ZNF24 ZNF263 ZNF274 ZNF384 ZNF592 ZNF639 ZNF740
Column: Table10.xlsx-Fig5B_TF-source

Genes (8): CD52 CSTB FABP5 MGST3 MIF S100A10 SH3BGRL3 TPI1
Column: Table10.xlsx-Fig5C_virtual_KD-gene

Genes (116): ADGRE5 AGRN AGT ALCAM AMH ANXA1 APP BTLA CALCR CD22 CD226 CD274 CD34 CD40 CD46 CD48 CD6 CD70 CD80 CD86 CD96 CD99 CDH1 CDH5 CHDH CRYGC CSF3 CSPG4 DMP1 DSPP EDA EGF ENHO ENTPD1 ERBB2 ESAM F11R FASLG FCER2 FLT3 FN1 GDNF GP1BA GRN HGF IBSP ICOS IGF1 IL10 IL16 IL17A IL1A IL2 IL4 IL6 ITGB2 KISS1 KIT KLRK1 L1CAM LCK LEP LIFR LTA MAG MIF MPZ NAMPT NCAM1 NGF NMU NPNT NPR2 NPY NTS OCLN OSM OXT PDCD1LG2 PECAM1 PMCH PROS1 PSAP PTH PTN PTPRC PTPRM PVR QRFP RELN RNASE2 SCGB3A2 SELE SELL SELPLG SEMA3B SEMA3F SPP1 THBS1 THY1 TIGIT TNF TNFRSF4 TNFRSF8 TNFRSF9 TNFSF10 TNFSF11 TNFSF12 TNFSF13B TNFSF14 TNFSF15 TNFSF18 VEGFA VIP VTN VWF
Column: Table11.xlsx-Fig6B_incoming_pairs-pathway_name; Table11.xlsx-Fig6C_outgoing_pairs-pathway_name

Genes (387): ADGRE5 ADM AGRN AGT ALCAM AMH ANGPT1 ANGPT2 ANGPTL1 ANGPTL2 ANGPTL4 ANGPTL7 ANXA1 APLN APP AREG ARTN BAG6 BDNF BMP2 BMP4 BMP6 BMP7 BMP8B BTC BTLA C3 C4A C5 CADM1 CADM3 CCL1 CCL11 CCL13 CCL14 CCL15 CCL16 CCL17 CCL18 CCL19 CCL2 CCL20 CCL21 CCL22 CCL23 CCL24 CCL25 CCL26 CCL27 CCL28 CCL3 CCL3L1 CCL4 CCL5 CCL7 CCL8 CD209 CD22 CD226 CD274 CD34 CD40LG CD46 CD48 CD6 CD69 CD70 CD80 CD86 CD96 CD99 CDH1 CDH15 CDH2 CDH4 CDH5 CLDN11 CLEC2B CLEC2D CLEC2L CNTN1 CNTN2 COL1A1 COL1A2 COL4A1 COL4A2 COL4A3 COL4A4 COL4A5 COL4A6 COL6A1 COL6A2 COL6A3 COL9A1 COL9A2 COL9A3 COMP CORT CSF1 CSF2 CSF3 CSPG4 CTF1 CTSG CX3CL1 CXCL1 CXCL10 CXCL11 CXCL12 CXCL13 CXCL16 CXCL2 CXCL3 CXCL5 CXCL6 CXCL8 CXCL9 DHH DLL1 DLL4 DMP1 DSC1 DSC2 DSG2 DSPP EDA EDN1 EDN3 EFNA1 EFNA3 EFNA5 EFNB1 EFNB2 EFNB3 ENHO ENTPD1 EREG ESAM F11R FASLG FCER2 FGF1 FGF10 FGF17 FGF18 FGF2 FGF20 FGF22 FGF5 FGF7 FGF9 FLT3LG FN1 GAL GAS6 GDF10 GDF11 GDF15 GDF5 GDF6 GDF7 GDNF GH1 GP1BA GRN GRP GZMA HBEGF HGF HLA-A HLA-B HLA-C HLA-DMA HLA-DMB HLA-DOA HLA-DOB HLA-DPA1 HLA-DPB1 HLA-DQA1 HLA-DQA2 HLA-DQB1 HLA-DRA HLA-DRB1 HLA-DRB5 HLA-E HLA-F HSPG2 IBSP ICAM1 ICAM2 ICAM5 ICOSLG IFNG IGF1 IHH IL10 IL11 IL13 IL15 IL16 IL17A IL17B IL17C IL18 IL19 IL1A IL1B IL2 IL20 IL21 IL24 IL26 IL3 IL33 IL34 IL36B IL36RN IL4 IL6 IL7 INHBA INHBB INSL3 ITGB2 JAG1 JAG2 JAM2 JAM3 KISS1 KITLG L1CAM LAMA2 LAMA3 LAMA4 LAMA5 LAMB1 LAMB2 LAMB3 LAMC1 LAMC2 LAMC3 LCK LEP LGALS9 LIF LRRC4 LRRC4B LRRC4C LTA MAG MDK MIF MPZ MPZL1 NAMPT NCAM1 NCAM2 NECTIN1 NECTIN2 NECTIN3 NEGR1 NFASC NGF NMU NPPC NRG1 NRG2 NRG3 NRG4 NRTN NRXN1 NRXN2 NRXN3 NTF3 NTS OCLN OSM OXT PDCD1LG2 PDGFA PDGFB PDGFC PDGFD PECAM1 PF4 PF4V1 PGF PMCH POMC POSTN PPBP PPY PROS1 PRSS2 PRSS3 PSAP PTHLH PTN PTPRC PTPRM PVR QRFP RAET1E RAET1G RARRES2 RELN RETN RLN1 SAA1 SCGB3A2 SELE SELL SELPLG SEMA3A SEMA3B SEMA3C SEMA3D SEMA3E SEMA3F SEMA3G SEMA4A SEMA4C SEMA4D SEMA4G SEMA5A SEMA5B SEMA6A SEMA6B SEMA6D SEMA7A SIGLEC1 SLURP1 SPP1 TAC1 TAC4 TGFA TGFB1 TGFB2 TGFB3 THBS1 THBS2 THBS3 THBS4 THY1 TIGIT TNC TNF TNFSF10 TNFSF11 TNFSF12 TNFSF13 TNFSF13B TNFSF14 TNFSF15 TNFSF18 TNFSF4 TNFSF8 TNFSF9 TNN TNR TNXB TSLP ULBP1 VEGFA VEGFB VEGFC VEGFD VIP VTN VWF WNT10A WNT10B WNT11 WNT16 WNT2 WNT2B WNT3 WNT4 WNT5A WNT5B WNT6 WNT7A WNT7B WNT9A WNT9B XCL1 XCL2
Column: Table11.xlsx-Fig6B_incoming_pairs-ligand; Table11.xlsx-Fig6C_outgoing_pairs-ligand

Genes (279): ACKR1 ACKR2 ACKR3 ACKR4 ADORA1 ADORA2B AGTR1 ALCAM ALK APLNR AXL C3AR1 C5AR1 CADM1 CADM3 CALCR CALCRL CAP1 CCR1 CCR10 CCR2 CCR3 CCR4 CCR5 CCR6 CCR7 CCR8 CCR9 CD209 CD22 CD226 CD244 CD27 CD274 CD28 CD34 CD36 CD4 CD40 CD44 CD47 CD55 CD6 CD72 CD74 CD8A CD8B CD8B2 CD96 CD99 CD99L2 CDH1 CDH11 CDH15 CDH2 CDH4 CDH5 CEACAM1 CHRNA1 CHRNA10 CHRNA5 CHRNA6 CHRNA7 CHRNB1 CHRNE CLDN11 CMKLR1 CMKLR2 CNTN2 CR2 CSF1R CSF3R CTLA4 CX3CR1 CXCR1 CXCR2 CXCR3 CXCR4 CXCR5 CXCR6 DAG1 DSC3 DSG2 EDA2R EDAR EDNRA EDNRB EGFR EPHA1 EPHA2 EPHA3 EPHA4 EPHA5 EPHA7 EPHA8 EPHB1 EPHB2 EPHB3 EPHB4 EPHB6 ERBB3 ERBB4 ESAM F11R F2R F2RL1 F2RL2 F2RL3 FAS FGFR1 FGFR2 FGFR3 FLT1 FLT3 FLT4 FPR1 FPR2 FZD1 FZD10 FZD2 FZD3 FZD4 FZD5 FZD6 FZD7 FZD8 FZD9 GALR2 GALR3 GHR GLG1 GP6 GPR19 GPR37 GPR83 GRPR HAVCR2 ICAM1 ICAM2 ICOS IGF1R IL13RA1 IL13RA2 IL17RB IL1R2 IL4R INSR ITGAL JAG1 JAM2 JAM3 KDR KIR2DL1 KIR2DL3 KIR3DL1 KIR3DL2 KISS1R KIT KLRB1 KLRC1 KLRC2 KLRG1 KLRK1 L1CAM LEPR LILRB1 LILRB3 LRP1 LTBR MAG MARCO MC1R MCAM MCHR1 MERTK MET MPZ MPZL1 MRC1 NCAM1 NCAM2 NCR3 NECTIN1 NECTIN2 NECTIN3 NECTIN4 NEGR1 NGFR NLGN1 NLGN2 NLGN3 NMUR1 NMUR2 NOTCH1 NOTCH2 NOTCH3 NOTCH4 NPR2 NPY1R NPY2R NPY5R NRCAM NTNG1 NTNG2 NTRK1 NTRK2 NTRK3 NTSR1 NUCLEOLIN OCLN OPRL1 OPRM1 OXTR PARD3 PDCD1 PDGFRA PDGFRB PECAM1 PILRA PLXNA1 PLXNA2 PLXNA3 PLXNA4 PLXNB1 PLXNB2 PLXNC1 PLXND1 PODXL PRLR PTH1R PTPRC PTPRF PTPRM PTPRZ1 PVR QRFPR RXFP1 SDC1 SDC2 SDC3 SDC4 SELE SELL SELP SORT1 SPN SSTR1 SSTR2 SSTR3 SV2A SV2B SV2C TACR1 TACR2 TEK TGFBR2 TIGIT TLR4 TMIGD3 TNFRSF10A TNFRSF11A TNFRSF11B TNFRSF12A TNFRSF13B TNFRSF13C TNFRSF14 TNFRSF17 TNFRSF18 TNFRSF1A TNFRSF1B TNFRSF25 TNFRSF4 TNFRSF8 TNFRSF9 TYRO3 VCAM1 VIPR1 VIPR2 XCR1
Column: Table11.xlsx-Fig6B_incoming_pairs-receptor; Table11.xlsx-Fig6C_outgoing_pairs-receptor

Paper: PMC13627009 (part 2 of 3)
